Paper: PMC12553457 (part 4 of 6)
Gene lists read by software from the paper's tables and supplementary files (Rummagene). Names were converted to human gene symbols, whatever the organism studied; row order is not kept.

Column: 041738-T-s001.xlsx-Table_S15-Table_S15_CD8_T-Cells_DEG_Between_Arterial_and_Venous_Clots
Genes (1779): AAK1, AATF, ABHD17A, ABHD3, ABI1, ABLIM1, ABR, ABTB3, ACAP1, ACAP2, ACBD6, ACSL4, ACTB, ACTG1, ACYP2, ADAM10, ADCY9, ADD1, ADD3, ADGRE5, ADIPOR2, ADK, ADNP, ADSS2, AEBP2, AFF1, AFF4, AFTPH, AGO2, AGO3, AGO4, AGPAT4, AGTPBP1, AHNAK, AKAP10, AKAP13, AKAP9, AKNA, AKT3, ALG13, AMBRA1, AMD1, ANK3, ANKH, ANKHD1, ANKIB1, ANKRD11, ANKRD12, ANKRD17, ANKRD36, ANKRD44, ANP32A, ANP32B, ANXA1, ANXA5, AOAH, AP2B1, AP3B1, APBB1IP, APOBEC3C, APOBEC3G, APOLD1, APPL2, ARAP2, ARB2A, ARF1, ARF6, ARFGEF1, ARGLU1, ARHGAP12, ARHGAP15, ARHGAP25, ARHGAP26, ARHGAP35, ARHGDIB, ARHGEF3, ARHGEF7, ARID1A, ARID1B, ARID2, ARID4A, ARID4B, ARID5B, ARIH1, ARIH2, ARL15, ARL4C, ARL6IP1, ARL6IP4, ARL6IP5, ARLN, ARPC1B, ARPC2, ARPC3, ARPC5, ARRDC3, ASAP1, ASB3, ASCC3, ASH1L, ASXL1, ASXL2, ATAD2B, ATE1, ATF7IP, ATF7IP2, ATG12, ATG7, ATM, ATOSA, ATP10A, ATP11B, ATP2B1, ATP2B4, ATP5F1D, ATP5F1E, ATP5IF1, ATP5MC2, ATP5ME, ATP5MF, ATP5MG, ATP5MJ, ATP5MK, ATP5PF, ATP6V0C, ATP6V0E1, ATP6V1G1, ATP8A1, ATP9B, ATR, ATRX, ATXN1, ATXN2, ATXN7, ATXN7L1, AUH, AUTS2, AVL9, B2M, B4GALT1, BABAM2, BACH1, BACH2, BASP1, BAZ1A, BAZ2B, BBS9, BBX, BCAS3, BCL11B, BCLAF1, BDP1, BICDL1, BICRAL, BIN2, BIRC6, BLTP1, BMAL1, BMPR1A, BMPR2, BNIP3L, BORCS5, BPTF, BRAF, BRD1, BRD10, BRD2, BRD4, BRD7, BRI3, BRWD1, BTAF1, BTBD7, BTBD9, BTF3, BTG1, BTG2, BTN3A1, BTN3A2, BUB3, BZW1, C11orf58, C12orf57, C12orf75, C19orf53, C1orf21, C1orf56, C6orf62, CAB39, CACYBP, CALM1, CALM2, CALR, CAMK1D, CAMK2D, CAMK4, CAMKMT, CAP1, CAPN7, CAPZA1, CAPZB, CARD11, CARD8, CASK, CASP4, CASP8, CBFA2T2, CBFB, CBL, CBLB, CBX3, CCAR1, CCDC88C, CCDC91, CCL4, CCL5, CCM2, CCND2, CCND3, CCNH, CCNI, CCNL1, CCNY, CCPG1, CCSER2, CD164, CD2, CD226, CD247, CD37, CD3D, CD3E, CD3G, CD46, CD48, CD52, CD55, CD58, CD6, CD63, CD69, CD7, CD74, CD81, CD8A, CD8B, CD96, CD99, CDC14A, CDC42, CDC42EP3, CDC42SE1, CDC42SE2, CDC73, CDK12, CDK13, CDK17, CDK19, CDKAL1, CDR2, CDYL, CEBPB, CELF1, CELF2, CEMIP2, CENPC, CEP192, CEP350, CEP85L, CERK, CERT1, CFDP1, CFL1, CGGBP1, CHCHD2, CHD1, CHD2, CHD3, CHD6, CHD9, CHIC2, CHMP4A, CHORDC1, CHST11, CHST12, CHST15, CHURC1, CIB1, CIRBP, CKLF, CLASP1, CLASP2, CLEC2B, CLEC2D, CLIC1, CLIP1, CLIP4, CLK1, CLTC, CMC1, CMIP, CNBP, CNOT1, CNOT2, CNOT4, CNOT6L, CNTRL, COA1, COG5, COMMD10, COMMD6, COP1, COPB1, COPS9, CORO1A, COX4I1, COX5B, COX6A1, COX6B1, COX6C, COX7A2, COX7B, COX7C, COX8A, COXFA4, CPD, CPQ, CPT1A, CRADD, CREB1, CREBBP, CREBRF, CREM, CRIP1, CRLF3, CSF3R, CSGALNACT2, CSNK1A1, CSNK1G1, CSNK1G3, CST7, CSTB, CTCF, CTDSPL2, CTSC, CTSD, CTSW, CUL1, CUL3, CUL4A, CUX1, CWF19L2, CXCR4, CYB5R4, CYBA, CYFIP2, CYLD, CYRIB, CYTH1, CYTIP, DAPK2, DAZAP2, DBI, DCAF10, DCAF5, DCAF6, DDHD1, DDIT4, DDX18, DDX21, DDX24, DDX3X, DDX46, DDX5, DDX6, DECR1, DEK, DENND1A, DENND1B, DENND4A, DENND4C, DENND6A, DGKD, DHRS7, DHRSX, DHX36, DHX9, DIAPH1, DIAPH2, DIP2A, DIP2B, DIPK1A, DLG1, DNAJA1, DNAJB1, DNAJB14, DNAJC1, DNAJC5, DNAJC8, DNM2, DOCK10, DOCK11, DOCK2, DOCK4, DOCK5, DOCK8, DOCK9, DPP8, DPYD, DRAP1, DSTN, DTNB, DTNBP1, DUSP1, DUSP16, DYM, DYNLL1, DYRK1A, EDF1, EEF1A1, EEF1B2, EEF1D, EEF1G, EEF2, EEIG1, EEIG2, EFHD2, EFR3A, EGLN1, EHMT1, EID1, EIF1, EIF1AX, EIF1B, EIF2S2, EIF2S3, EIF3E, EIF3F, EIF3G, EIF3J, EIF3K, EIF3M, EIF4A2, EIF4B, EIF4E3, EIF4G2, EIF4G3, EIF5, EIF5B, ELF1, ELF2, ELK3, ELMO1, ELOB, ELOVL5, ELP4, EMB, EML4, EMP3, EMSY, ENSA, EP300, EPB41, EPC1, EPC2, EPHA4, EPHB1, EPS15, ERBIN, ERC1, ERH, ERN1, ERP29, ESYT2, ETS1, ETV6, EVI2A, EVL, EXOC2, EXOC4, EXOC6B, EZR, FAF1, FAM107B, FAM117A, FAM120A, FAM120B, FAM133B, FAM13B, FAM168A, FAM177A1, FAM193A, FAM53B, FARS2, FAU, FBXL17, FBXL20, FBXL5, FBXO11, FBXO33, FBXO34, FBXO7, FBXW11, FBXW7, FCGR3B, FCHSD2, FGD3, FGFBP2, FKBP5, FKBP8, FLI1, FLNA, FMNL1, FNBP1, FNBP4, FNDC3A, FNDC3B, FNIP1, FOS, FOSL2, FOXJ3, FOXN3, FOXO1, FOXO3, FOXP1, FRY, FRYL, FTO, FUBP1, FUS, FUT8, FXR1, FXYD5, FYB1, FYN, G3BP2, GAB2, GAB3, GABARAP, GABARAPL1, GABARAPL2, GALM, GALNT10, GALNT11, GAPDH, GAS7, GATAD2A, GATAD2B, GBE1, GBF1, GBP2, GCC2, GGA2, GIGYF2, GIMAP4, GIMAP7, GIT2, GLCCI1, GLG1, GLIPR1, GLS, GMDS, GMFG, GNA13, GNAI2, GNAS, GNB1, GNG2, GNG5, GNLY, GNPTAB, GOLGA4, GOLGB1, GOLM2, GON4L, GPATCH2L, GPATCH8, GPBP1L1, GPCPD1, GPHN, GPRIN3, GPX4, GRAMD1B, GRAP2, GRB2, GSK3B, GSPT1, GSTK1, GSTP1, GTF2I, GUK1, GYPC, GZMA, GZMB, GZMH, GZMM, H2AZ1, H2AZ2, H3-3A, H3-3B, H4C3, HBA1, HBA2, HBB, HCLS1, HCST, HDAC4, HDLBP, HECA, HECTD1, HECTD4, HELZ, HEMGN, HERC1, HERC4, HERPUD2, HIF1A, HINT1, HIP1, HIPK3, HIVEP2, HIVEP3, HLA-A, HLA-B, HLA-C, HLA-DPA1, HLA-DPB1, HLA-E, HLA-F, HMBOX1, HMGB1, HMGB2, HMGN1, HMGN2, HNRNPA1, HNRNPA2B1, HNRNPA3, HNRNPC, HNRNPD, HNRNPDL, HNRNPF, HNRNPH1, HNRNPK, HNRNPM, HNRNPR, HNRNPU, HOOK3, HOPX, HP1BP3, HPCAL1, HSP90AA1, HSP90AB1, HSP90B1, HSPA1A, HSPA1B, HSPA8, HSPD1, HSPE1, HSPH1, HTT, HUWE1, ID2, IDS, IER2, IFI16, IFITM2, IFNAR2, IGF1R, IGF2R, IK, IKZF1, IKZF3, IL10RA, IL2RG, IL32, IL7R, ILRUN, IMMP2L, INPP4A, INPP5D, INVS, IP6K1, IQGAP1, IQGAP2, IQSEC1, IRF1, IRF2, ISCU, ITCH, ITFG1, ITGA4, ITGA5, ITGAL, ITK, ITM2A, ITM2B, ITPKB, ITPR1, ITPR2, ITSN2, JAK1, JAKMIP2, JARID2, JAZF1, JMJD1C, JTB, JUN, JUNB, JUND, KANSL1, KAT2B, KAT6A, KAT6B, KCMF1, KCNAB2, KCTD20, KDM2A, KDM2B, KDM3A, KDM4B, KDM4C, KDM5A, KDM6A, KDM7A, KHDRBS1, KIAA0232, KIAA0319L, KIF13B, KIF2A, KIF5B, KLC1, KLF12, KLF13, KLF2, KLF3, KLF6, KLHDC4, KLHL24, KLRD1, KLRG1, KLRK1, KMT2A, KMT2C, KMT2E, KPNA1, KPNA4, KPNB1, KRAS, KRT10, KRTCAP2, KTN1, LAPTM5, LARP4B, LBH, LCK, LCOR, LCORL, LCP2, LDHA, LDHB, LDLRAD4, LEPROTL1, LGALS1, LIMD2, LITAF, LMBR1, LMBRD1, LNPEP, LONP2, LPCAT1, LPGAT1, LPIN2, LPP, LRBA, LRCH3, LRRC8C, LRRFIP1, LRRFIP2, LSM14A, LSM8, LUC7L2, LUZP1, LY9, LYAR, LYN, LYST, MACF1, MAF, MAML2, MAN1A1, MAN1A2, MAN2A1, MAP1LC3B, MAP2K1, MAP2K4, MAP2K5, MAP3K2, MAP3K3, MAP3K5, MAP4, MAP4K4, MAP4K5, MAPK1, MAPK14, MAPK8, MAPKAP1, MAPRE2, MARF1, MARK3, MAX, MBD5, MBNL1, MBNL2, MBNL3, MBP, MCL1, MCPH1, MCTP2, MCUB, MDFIC, MDM4, MECP2, MED13, MED13L, MED15, MEF2A, MEGF9, METAP2, METRNL, MGAT4A, MGAT5, MIA2, MICU1, MICU2, MIER1, MIF, MIMS2, MKLN1, MLLT10, MLLT3, MNAT1, MOB1A, MOB3A, MON2, MORC3, MORF4L1, MPHOSPH8, MPHOSPH9, MPP7, MRTFA, MSI2, MSL2, MSN, MT-ATP6, MT-ATP8, MT-CO1, MT-CO2, MT-CO3, MT-CYB, MT-ND2, MT-ND3, MT-ND4, MT-ND4L, MT-ND5, MT-ND6, MT2A, MTDH, MTFR1, MTMR3, MTPN, MTSS1, MVB12B, MXD1, MXD4, MXI1, MYCBP2, MYH9, MYL12A, MYL12B, MYL6, MYO1F, MYO5A, MYO9A, MYO9B, MZT2B, N4BP1, N4BP2L2, NAA50, NACA, NAMPT, NAP1L1, NAP1L4, NBAS, NCALD, NCF1, NCK1, NCK2, NCOA1, NCOA2, NCOA3, NCOA7, NCOR1, NCOR2, NDFIP1, NDUFA1, NDUFA13, NDUFA3, NDUFB1, NDUFB11, NDUFB2, NDUFB4, NDUFS5, NEDD8, NEDD9, NEK7, NEMF, NF1, NFAT5, NFATC2, NFATC3, NFE2L2, NFKB1, NGLY1, NIBAN1, NIN, NIPBL, NKG7, NKTR, NLRC5, NLRP1, NOP10, NOP53, NPC1, NPEPPS, NPM1, NR2C2, NR3C1, NR3C2, NRDC, NRF1, NSA2, NSD1, NSD3, NSMCE2, NT5C2, NT5C3A, NUB1, NUCKS1, NUCLEOLIN, NUMB, NUP153, NUP98, OAZ1, OCIAD2, ODF2L, OGA, OGT, OPTN, ORMDL1, OSBPL8, OSBPL9, OST4, OSTF1, OTULIN, OXNAD1, P2RY8, P4HA1, PA2G4, PABPC1, PACS1, PACSIN2, PAFAH1B1, PAG1, PAIP2, PAK2, PAM, PAN3, PARK7, PARP14, PARP4, PARP8, PAXX, PBRM1, PCBP1, PCBP2, PCED1B, PCGF5, PCM1, PCMTD1, PCNX1, PCNX2, PCNX4, PCSK7, PDE3B, PDE4B, PDE4D, PDE7A, PDGFD, PDIA3, PDS5A, PDS5B, PDSS2, PET100, PF4, PFDN5, PFKFB3, PFN1, PGK1, PHACTR2, PHACTR4, PHC3, PHF14, PHF20, PHF20L1, PHF21A, PHF3, PHIP, PHKB, PI4KA, PIAS1, PIBF1, PICALM, PIK3CA, PIK3CB, PIK3CD, PIK3R1, PIK3R5, PIP4K2A, PITPNA, PITPNC1, PJA2, PKN2, PLAAT4, PLAUR, PLCB1, PLCG2, PLCL1, PLCL2, PLEK, PLEKHA2, PLEKHA5, PLIN2, PNISR, PNN, PNRC1, POGZ, POLR2L, POMP, POU2F1, PPDPF, PPFIA1, PPHLN1, PPIA, PPIB, PPIG, PPM1B, PPP1CB, PPP1R10, PPP1R12A, PPP1R12B, PPP1R14B, PPP1R16B, PPP1R2, PPP1R21, PPP2R2A, PPP2R2B, PPP2R2D, PPP2R5A, PPP2R5C, PPP2R5E, PPP3CA, PPP3CB, PPP3CC, PPP3R1, PPP4R2, PPP4R3A, PPP4R3B, PPP6R2, PPP6R3, PRDM1, PRDM2, PREX1, PRF1, PRKACB, PRKAG2, PRKAR1A, PRKAR2A, PRKCB, PRKCE, PRKCH, PRKCQ, PRKDC, PRKRIP1, PRKX, PRMT2, PRP4K, PRPF38B, PRPF40A, PRR13, PRR14L, PRR5L, PRRC2B, PSAP, PSIP1, PSMA1, PSMA7, PSMB1, PSMB8, PSME1, PSME4, PSPC1, PTBP2, PTBP3, PTEN, PTGES3, PTK2B, PTMA, PTP4A2, PTPN12, PTPN2, PTPN22, PTPN4, PTPN7, PTPRA, PTPRE, PTPRJ, PUM1, PUM2, PURA, PYHIN1, QKI, QTMAN, R3HDM1, R3HDM2, RAB10, RAB11A, RAB11FIP1, RAB18, RAB1A, RAB27A, RAB2A, RAB3GAP1, RAB3GAP2, RAB6A, RAB7A, RAB8B, RABAC1, RABEP1, RABGAP1L, RABGEF1, RAC2, RACK1, RAD23B, RAD51B, RAF1, RALBP1, RALGAPA1, RALGAPA2, RALGDS, RALY, RAN, RANBP2, RANBP9, RAP1A, RAP1B, RAP1GDS1, RAPGEF1, RAPGEF2, RAPGEF6, RASA1, RASA2, RASA3, RASGRP1, RASSF3, RB1, RB1CC1, RBL2, RBM25, RBM26, RBM27, RBM33, RBM39, RBM6, RBM8A, RBMS1, RBMX, RBPJ, RBX1, RC3H1, RC3H2, RCOR1, RCSD1, REEP5, REL, RELCH, RERE, RESF1, REV3L, RFC1, RFFL, RFTN1, RFX3, RFX7, RGCC, RHOA, RHOH, RHOT1, RICTOR, RIF1, RILPL2, RIOK3, RIPOR2, RLF, RNASEK, RNF10, RNF111, RNF115, RNF125, RNF13, RNF130, RNF145, RNF149, RNF168, RNF169, RNF19A, RNF213, RNF216, RNF24, RNF38, RNGTT, RNMT, ROCK1, RORA, RPAP2, RPL10, RPL10A, RPL11, RPL12, RPL13, RPL14, RPL15, RPL17, RPL18, RPL18A, RPL19, RPL21, RPL22, RPL23, RPL23A, RPL24, RPL26, RPL27, RPL27A, RPL28, RPL29, RPL3, RPL30, RPL31, RPL32, RPL34, RPL35, RPL35A, RPL36, RPL36A, RPL36AL, RPL37, RPL37A, RPL38, RPL39, RPL4, RPL41, RPL5, RPL6, RPL7, RPL7A, RPL8, RPL9, RPLP0, RPLP1, RPLP2, RPRD2, RPS10, RPS12, RPS13, RPS14, RPS15, RPS15A, RPS16, RPS17, RPS18, RPS19, RPS2, RPS21, RPS23, RPS24, RPS25, RPS26, RPS27, RPS27A, RPS27L, RPS28, RPS29, RPS3, RPS3A, RPS4X, RPS5, RPS6, RPS6KA3, RPS6KA5, RPS6KC1, RPS7, RPS8, RPS9, RPSA, RREB1, RSBN1L, RSF1, RSL24D1, RSRC1, RSRC2, RTN4, RUNX1, RUNX3, RWDD1, RYBP, S100A10, S100A11, S100A4, S100A6, S100A8, S100A9, S100PBP, SACM1L, SAFB, SAMD3, SAMD9, SAMHD1, SAMSN1, SAP18, SARAF, SAT1, SBF2, SCAF11, SCAF8, SCAPER, SCFD1, SCLT1, SCML4, SDCBP, SEC11A, SEC14L1, SEC24B, SEC61B, SEC61G, SEC62, SECISBP2, SELENOK, SELENOW, SEMA4D, SENP5, SENP6, SENP7, SEPTIN2, SEPTIN6, SEPTIN7, SEPTIN9, SERBP1, SERF2, SERINC1, SERP1, SESN3, SET, SETD2, SETD5, SETX, SF1, SF3B1, SFMBT2, SFPQ, SGMS1, SH3BGRL, SH3BGRL3, SH3GLB1, SH3KBP1, SHOC2, SIDT1, SIK3, SIPA1L1, SIRAL2, SKAP1, SKAP2, SKI, SKP1, SLA, SLA2, SLAMF6, SLC12A6, SLC16A7, SLC25A26, SLC25A3, SLC25A37, SLC25A6, SLC2A3, SLC38A1, SLC38A2, SLC39A10, SLC4A7, SLCO3A1, SLFN12L, SLMAP, SLTM, SMAD2, SMAD3, SMAP1, SMAP2, SMARCA2, SMARCA5, SMARCC1, SMC5, SMCHD1, SMG6, SMURF1, SMURF2, SMYD3, SNCA, SND1, SNRK, SNRPB2, SNRPD2, SNRPG, SNU13, SNX14, SOD1, SOD2, SON, SORL1, SOS1, SOS2, SP100, SP110, SP140, SP3, SP4, SPAG9, SPATA13, SPCS1, SPCS2, SPCS3, SPECC1L, SPEN, SPG11, SPIDR, SPN, SPOCK2, SPPL2A, SPPL3, SPTAN1, SRGN, SRP14, SRPK2, SRRM1, SRRM2, SRSF10, SRSF2, SRSF3, SRSF4, SRSF5, SRSF7, SSBP1, SSBP3, SSH2, SSR2, SSR4, ST13, ST3GAL1, ST3GAL5, ST6GAL1, ST8SIA4, STAG1, STAG2, STAT1, STAT3, STAT4, STAT5B, STAU1, STAU2, STIM1, STIM2, STK10, STK17A, STK17B, STK24, STK38, STK39, STRN, STRN3, STT3B, STX16, STX8, STXBP5, SUB1, SUCLG2, SUMO2, SUPT3H, SUSD6, SUZ12, SYAP1, SYF2, SYNE1, SYNE2, SYNRG, SYTL2, SYTL3, TAB2, TACC1, TAF1, TAF15, TAF1D, TAF3, TAF7, TAGLN2, TANC2, TANK, TAOK1, TAOK3, TASOR2, TAX1BP1, TBC1D1, TBC1D22A, TBC1D2B, TBC1D5, TBCA, TBCD, TBCK, TBL1X, TBL1XR1, TC2N, TCEA1, TCF12, TENT2, TENT5C, TERF2IP, TES, TET2, TET3, TFCP2, TFDP2, TGFB1, TGFBR2, TGFBR3, TGOLN2, THADA, THEMIS, TIMP1, TLE4, TLE5, TLK1, TLK2, TLN1, TM9SF3, TMA7, TMBIM4, TMBIM6, TMC8, TMCC1, TMCO1, TMEM131, TMEM131L, TMEM135, TMEM14B, TMEM154, TMEM165, TMEM181, TMEM245, TMEM258, TMEM50A, TMEM59, TMEM71, TMEM87A, TMF1, TMOD3, TMPO, TMSB10, TMSB4X, TNFAIP3, TNFAIP8, TNFRSF1B, TNIK, TNKS, TNKS2, TNPO1, TNRC6A, TNRC6B, TNRC6C, TOMM20, TOMM7, TOP1, TOP2B, TOX, TPI1, TPM3, TPP2, TPR, TPRG1, TPT1, TRA2A, TRA2B, TRAF3IP3, TRANK1, TRAPPC10, TRAPPC9, TRERF1, TRIM33, TRIP11, TRIP12, TRIR, TRMT112, TRPC4AP, TRPM7, TRPS1, TRRAP, TSC22D1, TSC22D3, TSPAN14, TTC14, TTC17, TTC19, TTC3, TTC39B, TTC39C, TUBA4A, TUT4, TUT7, TXNIP, TYROBP, U2SURP, UBAC2, UBAP1, UBB, UBC, UBE2D2, UBE2G1, UBE2H, UBE2K, UBE2R2, UBE2V1, UBE2W, UBE3A, UBE3C, UBE4B, UBL3, UBL5, UBR1, UBR2, UBR3, UBR5, UBXN1, UBXN7, UHRF2, ULK4, UMAD1, UPP1, UQCR10, UQCR11, UQCRB, UQCRH, UQCRQ, URI1, USP15, USP24, USP25, USP3, USP32, USP33, USP34, USP47, USP48, USP8, USP9X, UTRN, UVRAG, UXT, VAMP2, VAMP8, VAPA, VAV3, VGLL4, VIM, VMP1, VOPP1, VPS13A, VPS13B, VPS13C, VPS13D, VPS37B, VPS53, VPS8, VTI1A, VWA8, WAC, WAPL, WASF2, WDPCP, WDR26, WDR33, WDR37, WDR7, WDR70, WDR83OS, WIPF1, WNK1, WSB1, WTAP, WWOX, WWP1, WWP2, XIAP, XKR6, XPO1, XPO4, XPO6, XPR1, XRCC5, XRN1, XRN2, XYLT1, YAF2, YBX1, YME1L1, YPEL5, YTHDC1, YWHAB, YWHAE, YWHAQ, YWHAZ, ZBTB1, ZBTB20, ZBTB35, ZBTB44, ZBTB7A, ZC3H13, ZC3H15, ZC3H6, ZC3HAV1, ZCCHC7, ZDHHC20, ZEB1, ZEB2, ZFAND3, ZFAND6, ZFC3H1, ZFP36, ZFP36L1, ZFP36L2, ZFR, ZFYVE28, ZHX2, ZMYM2, ZMYND11, ZMYND8, ZNF148, ZNF217, ZNF292, ZNF33A, ZNF407, ZNF609, ZNF638, ZNF644, ZNF652, ZNF654, ZNF721, ZNF827, ZNF83, ZNF831, ZNF91, ZNRF2, ZRANB2, ZSWIM6, ZZEF1

Column: 041738-T-s001.xlsx-Table_S16-Table_S16_Dendritic_Cells_DEG_Between_Arterial_and_Venous_Clots
Genes (1824): AAK1, ABI1, ABI2, ABR, ABTB3, ACAP2, ACBD6, ACOT9, ACSL4, ACTB, ACTG1, ACTN1, ACTN4, ACTR2, ACTR3, ADAM17, ADAM28, ADAM8, ADD3, ADGRE2, ADGRE5, ADK, ADM, ADPGK, ADSS2, AEBP2, AFDN, AFF1, AFF4, AGO2, AGO3, AGO4, AGTPBP1, AHNAK, AHR, AIF1, AIMP1, AKAP10, AKAP13, AKAP9, AKT3, ALCAM, ALDH2, ALDOA, ALOX5, AMD1, ANAPC16, ANKH, ANKHD1, ANKLE2, ANKRD10, ANKRD11, ANKRD12, ANKRD17, ANKRD44, ANP32B, ANPEP, ANTXR2, ANXA1, ANXA2, ANXA5, AOAH, AP1S2, AP2M1, AP2S1, AP3B1, APBB1IP, APOLD1, APPL1, APRT, ARAP2, ARB2A, AREG, ARF1, ARF4, ARF6, ARFGAP3, ARFGEF1, ARGLU1, ARHGAP10, ARHGAP15, ARHGAP18, ARHGAP24, ARHGAP25, ARHGAP26, ARHGAP31, ARHGAP5, ARHGDIA, ARHGDIB, ARHGEF3, ARID1B, ARID2, ARID4A, ARID4B, ARID5B, ARIH1, ARL15, ARL4A, ARL4C, ARL6IP1, ARL6IP4, ARL6IP5, ARLN, ARMCX3, ARMH3, ARPC1B, ARPC2, ARPC3, ARPC4, ARPC5, ARRDC3, ASAH1, ASAP1, ASH1L, ASPH, ATAD2B, ATF3, ATF4, ATF5, ATF6, ATF7IP, ATG12, ATG3, ATG7, ATOX1, ATP11B, ATP13A3, ATP1A1, ATP1B3, ATP2A2, ATP2B1, ATP5F1A, ATP5F1B, ATP5F1C, ATP5F1D, ATP5F1E, ATP5MC2, ATP5MC3, ATP5ME, ATP5MF, ATP5MG, ATP5MJ, ATP5MK, ATP5PB, ATP5PD, ATP5PF, ATP5PO, ATP6AP1, ATP6AP2, ATP6V0B, ATP6V0D1, ATP6V0E1, ATP6V1B2, ATP6V1E1, ATP6V1F, ATP6V1G1, ATRX, ATXN1, AUTS2, AXL, B2M, B3GNT5, B4GALT1, B4GALT5, BACH1, BASP1, BAX, BAZ1A, BAZ2B, BBX, BCAT1, BCL10, BCL2, BCL2A1, BCL2L13, BCL6, BCLAF1, BHLHE40, BICRAL, BID, BIRC3, BIRC6, BLOC1S1, BLOC1S2, BLOC1S6, BLTP1, BMP2K, BMPR2, BNIP3, BNIP3L, BOD1L1, BPTF, BRAF, BRD10, BRD2, BRD4, BRD7, BRI3, BRK1, BRWD1, BTBD7, BTBD9, BTF3, BTG1, BTG2, BTG3, BZW1, C11orf58, C19orf53, C1orf162, C1orf56, C6orf62, C9orf72, CACUL1, CACYBP, CALM1, CALM2, CALR, CAMK1D, CAMK2D, CAMTA1, CANX, CAP1, CAPG, CAPNS1, CAPRIN1, CAPZA1, CARD16, CASK, CAST, CCDC47, CCDC88A, CCDC91, CCL22, CCM2, CCND2, CCNH, CCNI, CCNL1, CCNY, CCSER1, CCSER2, CCT8, CD164, CD302, CD37, CD44, CD46, CD47, CD52, CD53, CD55, CD58, CD63, CD74, CD9, CD99, CDC14A, CDC37, CDC42, CDC42SE1, CDC42SE2, CDC50A, CDC5L, CDK13, CDK14, CDK17, CDK19, CDK8, CDKAL1, CDKN1A, CDV3, CDYL, CEBPB, CEBPD, CELF1, CELF2, CEP170, CEP350, CERS6, CERT1, CFDP1, CFL1, CFLAR, CHCHD2, CHD2, CHD4, CHD9, CHMP1B, CHMP2A, CHMP4B, CHMP5, CHORDC1, CHST11, CHURC1, CIB1, CIITA, CIRBP, CKLF, CLASP1, CLASP2, CLDND1, CLEC2B, CLEC2D, CLEC7A, CLIC1, CLINT1, CLK1, CLNS1A, CLTA, CMIP, CMTM6, CNBP, CNIH1, CNN2, CNOT1, CNOT4, CNOT6L, CNPY3, CNTRL, COA1, COG5, COMMD6, COP1, COPA, COPB1, COPE, CORO1A, CORO1C, COTL1, COX17, COX20, COX4I1, COX5A, COX5B, COX6A1, COX6B1, COX6C, COX7A2, COX7A2L, COX7B, COX7C, COX8A, COXFA4, COXFA4L3, CPEB4, CPQ, CPVL, CREB1, CREBBP, CREM, CRIP1, CRK, CRLF2, CRLF3, CROCC, CSDE1, CSF1R, CSF2RA, CSF3R, CSGALNACT2, CSNK1D, CSNK2B, CST3, CST7, CSTA, CSTB, CTDSPL2, CTNNA1, CTNNB1, CTNND1, CTSB, CTSC, CTSD, CTSH, CTSL, CTSZ, CUL1, CUL3, CUX1, CXCL16, CXCL8, CXCR4, CYB5R4, CYBA, CYCS, CYLD, CYRIA, CYRIB, CYTH1, CYTIP, DAD1, DAP3, DAPK1, DAPP1, DARS1, DAZAP2, DBI, DBNL, DCAF10, DCP1A, DCP2, DDAH2, DDIT4, DDT, DDX17, DDX18, DDX21, DDX24, DDX39B, DDX3X, DDX5, DDX6, DEGS1, DEK, DENND1A, DENND1B, DENND4A, DENND5A, DHRS7, DHRSX, DHX36, DHX9, DIAPH1, DIAPH2, DICER1, DIP2B, DMXL1, DNAAF9, DNAJA1, DNAJA2, DNAJB1, DNAJB4, DNAJB6, DNAJC15, DNAJC3, DNAJC7, DNM2, DNTTIP1, DNTTIP2, DOCK10, DOCK2, DOCK4, DOCK5, DOCK8, DOK2, DPYD, DPYSL2, DRAP1, DSE, DUSP1, DUSP4, DYM, DYNC1I2, DYNLL1, DYNLRB1, DYRK1A, EDEM1, EDF1, EEF1A1, EEF1B2, EEF1D, EEF1G, EEF2, EEIG2, EFHD2, EID1, EIF1, EIF1AX, EIF1B, EIF2S2, EIF2S3, EIF3E, EIF3F, EIF3G, EIF3H, EIF3I, EIF3J, EIF3K, EIF3L, EIF3M, EIF4A1, EIF4A2, EIF4B, EIF4E, EIF4G2, EIF4G3, EIF4H, EIF5, EIF5A, EIF5B, EIF6, ELF1, ELF2, ELK3, ELL2, ELMO1, ELOB, ELOC, EMC10, EML4, EMP3, ENG, ENO1, ENSA, ENTPD1, ENY2, EPB41, EPC1, EPS15, ERBIN, ERC1, EREG, ERH, ERICH1, ERO1A, ESYT2, ETS2, ETV3, ETV6, EVI2A, EVI2B, EVI5, EWSR1, EXOC4, EYA3, EZR, FABP5, FAF1, FAM107B, FAM120A, FAM133B, FAM135A, FAM13A, FAM162A, FAM168A, FAR1, FAU, FBXO11, FBXO34, FBXW11, FBXW7, FCER1A, FCER1G, FCGR2A, FCGR2B, FCGRT, FCHSD2, FCN1, FER, FERMT3, FGD4, FGFR1OP2, FGL2, FGR, FIP1L1, FKBP1A, FKBP5, FLNA, FLOT1, FMNL1, FN1, FNBP1, FNBP4, FNDC3A, FNDC3B, FNIP1, FOS, FOSB, FOSL2, FOXN3, FOXO1, FOXO3, FOXP1, FPR3, FRG1, FRY, FRYL, FTH1, FTL, FUS, FXR1, FXYD5, FYB1, FYN, FYTTD1, G3BP1, G3BP2, GAB1, GAB2, GABARAP, GABARAPL1, GABARAPL2, GADD45B, GAPDH, GATAD2B, GBE1, GCC2, GDI2, GGNBP2, GHITM, GK, GLG1, GLIPR1, GLIPR2, GLUL, GMFG, GNA13, GNA15, GNAI2, GNAI3, GNAQ, GNAS, GNB1, GNB2, GNB4, GNG5, GOLGA4, GOLGB1, GOLM2, GOLPH3, GPAT3, GPATCH8, GPBP1, GPBP1L1, GPCPD1, GPI, GPR137B, GPR183, GPRIN3, GPSM3, GPX4, GRB2, GRINA, GRK3, GSK3B, GSPT1, GSTO1, GSTP1, GTF2I, GUK1, H1-10, H2AJ, H2AZ1, H2AZ2, H3-3A, H3-3B, H4C3, HADHA, HAPSTR1, HAVCR2, HBA1, HBA2, HBB, HBEGF, HCK, HCLS1, HCST, HDAC4, HDAC9, HDLBP, HERC1, HERC3, HERC4, HERPUD1, HGSNAT, HIF1A, HIGD2A, HILPDA, HINT1, HIP1, HIPK1, HIPK3, HIVEP1, HIVEP2, HK2, HLA-A, HLA-B, HLA-C, HLA-DMA, HLA-DMB, HLA-DPA1, HLA-DPB1, HLA-DQA1, HLA-DQB1, HLA-DRA, HLA-DRB1, HLA-DRB5, HLA-E, HM13, HMGA1, HMGB1, HMGB2, HMGN1, HMGN2, HMOX1, HNRNPA0, HNRNPA1, HNRNPA2B1, HNRNPA3, HNRNPAB, HNRNPD, HNRNPDL, HNRNPF, HNRNPH1, HNRNPH2, HNRNPH3, HNRNPK, HNRNPM, HNRNPR, HNRNPU, HNRNPUL1, HOOK3, HP1BP3, HSBP1, HSP90AA1, HSP90AB1, HSP90B1, HSPA1A, HSPA1B, HSPA5, HSPA6, HSPA8, HSPB1, HSPD1, HSPE1, HSPH1, ID2, IDS, IER5, IER5L, IFI16, IFITM2, IFITM3, IFNAR2, IFNGR1, IFNGR2, IK, IKZF1, IL10RA, IL13RA1, IL1R1, IL1R2, IL1RN, IL2RG, IL6R, IL7R, IMMP2L, INPP5D, INSIG1, INSR, INTS6, IPO7, IQGAP1, IQGAP2, IRF2, IRF2BP2, ISG20, IST1, ITCH, ITFG1, ITGA4, ITGA5, ITGAX, ITGB1, ITM2B, ITPR2, ITPRIPL2, ITSN2, IVNS1ABP, JAK2, JAML, JAZF1, JMJD1C, JOSD1, JPT1, JUN, JUNB, JUND, KANSL1, KAT6A, KCNK6, KCTD12, KCTD20, KDM2A, KDM2B, KDM4B, KDM4C, KDM5A, KDM6A, KDM6B, KDM7A, KHDRBS1, KIDINS220, KIF13A, KIF1B, KIF2A, KLF10, KLF13, KLF2, KLF4, KLF6, KLHL5, KMT2A, KMT2C, KMT2E, KMT5B, KPNA4, KPNB1, KRAS, KRT10, KRTCAP2, KTN1, KYNU, L3MBTL4, LACTB, LAMP2, LAMTOR4, LAMTOR5, LAP3, LAPTM4A, LAPTM5, LARP4B, LCOR, LCORL, LCP1, LDHA, LDLRAD4, LGALS1, LGALS3, LGMN, LILRB2, LILRB4, LIMS1, LITAF, LMBRD1, LMNA, LPCAT2, LPGAT1, LPP, LPXN, LRBA, LRCH3, LRMDA, LRP1, LRRC75A, LRRC8D, LRRFIP1, LSM14A, LSM3, LSM8, LST1, LTA4H, LUC7L3, LYN, LYST, LYZ, M6PR, MACF1, MACROH2A1, MAGOH, MAML2, MAML3, MAN1A2, MANBA, MAP1LC3B, MAP2K1, MAP2K4, MAP3K1, MAP3K14, MAP3K2, MAP3K5, MAP4, MAP4K3, MAP4K4, MAPK1, MAPK1IP1L, MAPK8, MAPRE1, MARCKSL1, MARK3, MAT2A, MAX, MBD2, MBD5, MBNL1, MBP, MCL1, MCUB, MECP2, MED13, MED13L, MED28, MEF2A, MEF2C, MEIKIN, METAP2, METRNL, MFSD1, MGAT4A, MGLL, MICOS10, MICU2, MIDN, MIF, MIS18BP1, MKLN1, MMP24OS, MNDA, MOB1A, MOB3A, MOB3B, MORF4L1, MORF4L2, MPHOSPH8, MRPL20, MRPL33, MRPL52, MRPS6, MRTFA, MS4A6A, MS4A7, MSN, MT-ATP6, MT-ATP8, MT-CO1, MT-CO2, MT-CO3, MT-CYB, MT-ND1, MT-ND2, MT-ND3, MT-ND4, MT-ND4L, MT-ND5, MT-ND6, MTCH1, MTDH, MTHFD2, MTIF3, MTMR6, MTPN, MTSS1, MX2, MXD1, MXI1, MYADM, MYCBP2, MYH9, MYL12A, MYL12B, MYL6, MYO1F, MYO1G, MYO5A, MYO9B, N4BP1, N4BP2, N4BP2L2, NABP1, NACA, NAMPT, NARS1, NAV1, NCBP3, NCF1, NCOA1, NCOA2, NCOA3, NCOA4, NCOA6, NCOR1, NCOR2, NDFIP1, NDRG1, NDUFA1, NDUFA11, NDUFA13, NDUFA2, NDUFA3, NDUFA5, NDUFA6, NDUFB1, NDUFB11, NDUFB2, NDUFB4, NDUFB5, NDUFB8, NDUFB9, NDUFC2, NDUFS5, NDUFS6, NDUFV2, NEDD8, NEDD9, NEK7, NEMF, NF1, NFAT5, NFIC, NFKB1, NFKBIA, NFKBID, NGLY1, NIBAN1, NICOL1, NIN, NINJ1, NIPBL, NKTR, NLRP3, NMT1, NOL7, NONO, NOP10, NOP53, NOPCHAP1, NPC2, NPEPPS, NPM1, NQO2, NR3C1, NR4A1, NR4A3, NRDC, NRIP1, NSA2, NSD1, NSD3, NSMCE2, NT5C2, NUCKS1, NUCLEOLIN, NUFIP2, NUMB, NUP214, NUP58, NUP62, OAZ1, OCIAD1, OGA, OLR1, OSBPL8, OST4, OSTC, OSTF1, OTULIN, OXSR1, P4HA1, P4HB, PA2G4, PABPC1, PABPC4, PABPN1, PACS1, PACSIN2, PAFAH1B1, PAG1, PAIP2, PAK1, PAK2, PALLD, PALM2AKAP2, PAM, PAN3, PAPOLA, PARK7, PARP14, PARP4, PARP8, PARVG, PBRM1, PBX3, PCBP1, PCBP2, PCED1B, PCMTD1, PCNP, PDCD10, PDCD4, PDCD6IP, PDE3B, PDE7A, PDE8A, PDIA3, PDIA6, PDK4, PDLIM5, PDS5A, PEA15, PECAM1, PFDN1, PFDN2, PFDN5, PFN1, PGAM1, PGK1, PHACTR1, PHACTR2, PHC2, PHF21A, PHF3, PHIP, PHKB, PHLDA1, PIAS1, PICALM, PIK3CA, PIK3CB, PIK3R5, PILRA, PIM3, PIP4K2A, PITPNC1, PJA2, PKD2, PKIB, PKM, PKN2, PLAGL1, PLAUR, PLCB1, PLCG2, PLEC, PLEK, PLEKHA2, PLEKHB2, PLIN2, PLP2, PLSCR1, PLXDC2, PLXNC1, PNISR, PNN, PNP, PNRC1, PNRC2, POLD4, POLR1D, POLR2L, POMP, POU2F1, PPA1, PPARD, PPDPF, PPIA, PPIB, PPIF, PPIG, PPM1B, PPP1CB, PPP1R10, PPP1R12A, PPP1R15A, PPP1R18, PPP1R2, PPP2CA, PPP2R5E, PPP3CA, PPP3CB, PPP4C, PPP6R2, PPP6R3, PRDM2, PRDX1, PRDX6, PRELID1, PREX1, PRKAG2, PRKAR1A, PRKCB, PRKCE, PRMT2, PRNP, PRP4K, PRPF38B, PRR13, PRR14L, PRRC2C, PSAP, PSEN1, PSMA1, PSMA2, PSMA4, PSMA7, PSMB1, PSMB3, PSMB4, PSMB6, PSMC1, PSMC6, PSMD12, PSMD7, PSMD8, PSME1, PSME2, PSPC1, PTBP2, PTEN, PTGER4, PTGES3, PTK2B, PTMA, PTP4A1, PTP4A2, PTPN1, PTPN12, PTPN6, PTPRA, PTPRC, PTPRE, PTPRJ, PTTG1IP, PUM1, PUM2, PURB, QKI, R3HDM2, RAB10, RAB11A, RAB11FIP1, RAB14, RAB1A, RAB21, RAB2A, RAB3GAP1, RAB5C, RAB7A, RAB8B, RABGAP1L, RABGEF1, RAC1, RAC2, RACK1, RAD21, RAF1, RALA, RALGAPB, RAN, RANBP2, RAP1A, RAP1GDS1, RAP2B, RAPGEF1, RAPGEF6, RAPH1, RASA2, RASGEF1B, RASSF2, RASSF3, RASSF4, RASSF5, RB1, RBBP4, RBIS, RBM17, RBM23, RBM25, RBM3, RBM39, RBM47, RBM6, RBM8A, RBMX, RBPJ, RBX1, RC3H1, RCOR1, RCSD1, REL, RELB, RELT, RERE, RESF1, REST, REV3L, RFTN1, RGCC, RGS1, RGS2, RHEB, RHOA, RHOB, RHOG, RICTOR, RIOK3, RIPK2, RIT1, RLF, RNASE6, RNASEK, RNASET2, RNF10, RNF111, RNF13, RNF130, RNF145, RNF149, RNF168, RNF181, RNF19A, RNF213, RNF217, RNF24, RNF38, RNF7, RNH1, RNMT, ROCK1, RPL10, RPL10A, RPL11, RPL12, RPL13, RPL13A, RPL14, RPL15, RPL17, RPL18, RPL18A, RPL19, RPL21, RPL22, RPL22L1, RPL23, RPL23A, RPL24, RPL26, RPL27, RPL27A, RPL28, RPL29, RPL3, RPL30, RPL31, RPL32, RPL34, RPL35, RPL35A, RPL36, RPL36A, RPL36AL, RPL37, RPL37A, RPL38, RPL39, RPL4, RPL41, RPL5, RPL6, RPL7, RPL7A, RPL8, RPL9, RPLP0, RPLP1, RPLP2, RPS10, RPS11, RPS12, RPS13, RPS14, RPS15, RPS15A, RPS16, RPS17, RPS18, RPS19, RPS2, RPS21, RPS23, RPS24, RPS25, RPS26, RPS27, RPS27A, RPS27L, RPS28, RPS29, RPS3, RPS3A, RPS4X, RPS5, RPS6, RPS6KA3, RPS6KC1, RPS7, RPS8, RPS9, RPSA, RRBP1, RREB1, RSL24D1, RSRC1, RSRC2, RSRP1, RTF1, RTF2, RTN1, RTN4, RTRAF, RUBCN, RUFY1, RUFY3, RUNX1, RUNX2, RUNX3, RWDD1, S100A10, S100A11, S100A4, S100A6, S100A9, SAMD8, SAMSN1, SAP18, SAR1A, SARAF, SAT1, SAT2, SATB1, SBF2, SCAF11, SCLT1, SDC2, SDCBP, SDCCAG8, SEC11A, SEC14L1, SEC31A, SEC61B, SEC61G, SEC62, SELENOH, SELENOK, SELENOS, SELENOT, SELENOW, SEM1, SENP6, SEPTIN2, SEPTIN7, SERBP1, SERF2, SERINC1, SERINC3, SERINC5, SERP1, SERPINA1, SERPINB1, SERPINB6, SERPINB9, SET, SETD2, SF1, SF3B1, SF3B2, SF3B5, SF3B6, SFPQ, SGK1, SGK3, SH2B3, SH3BGRL3, SH3KBP1, SHOC2, SHTN1, SIK3, SIL1, SIPA1L1, SKI, SKP1, SLA, SLC11A1, SLC12A6, SLC16A3, SLC25A3, SLC25A37, SLC25A5, SLC25A6, SLC2A3, SLC38A2, SLC3A2, SLC41A2, SLC43A2, SLC4A7, SLC5A3, SLC60A2, SLC6A6, SLC8A1, SLCO3A1, SMAD2, SMAD7, SMAP1, SMAP2, SMARCA5, SMCHD1, SMDT1, SMG1, SMNDC1, SMURF1, SMURF2, SMYD3, SNAP23, SND1, SNRPB, SNRPB2, SNRPD2, SNRPD3, SNRPF, SNRPG, SNU13, SNX10, SNX3, SOCS3, SON, SORL1, SOS1, SOS2, SP100, SP110, SP3, SPAG9, SPCS1, SPCS2, SPCS3, SPECC1, SPEN, SPI1, SPIDR, SPP1, SPPL2A, SQSTM1, SRGN, SRP14, SRP19, SRP9, SRPK2, SRRM1, SRSF10, SRSF11, SRSF2, SRSF3, SRSF4, SRSF5, SRSF7, SRSF9, SSBP1, SSBP2, SSH1, SSH2, SSR1, SSR2, SSR3, SSR4, SSU72, ST3GAL1, ST3GAL6, ST6GAL1, ST8SIA4, STAG1, STARD4, STAT1, STAT3, STAT6, STK10, STK17A, STK17B, STK24, STK3, STK4, STMP1, STX12, STX7, STXBP2, SUB1, SUGT1, SUMF1, SUMO1, SUMO2, SUPT3H, SUPT4H1, SWAP70, SYAP1, SYK, SYNCRIP, SYNGR2, SYTL3, TAB2, TACC1, TAF10, TAF15, TAF7, TAGLN2, TALDO1, TAMALIN, TANC2, TANK, TAOK1, TAOK3, TAPBP, TAX1BP1, TBC1D17, TBC1D22A, TBC1D5, TBC1D8, TBCA, TBL1X, TBL1XR1, TBXAS1, TCEA1, TCF12, TCF4, TCP1, TERF2IP, TES, TET2, TET3, TFCP2, TGFB1, TGFBI, TGFBR2, TGOLN2, THOC7, THRAP3, TIAM2, TIMP1, TIMP2, TLE3, TLE4, TLN1, TM9SF2, TMA7, TMBIM4, TMBIM6, TMCC1, TMED10, TMED2, TMEM123, TMEM131, TMEM131L, TMEM14C, TMEM165, TMEM167A, TMEM258, TMEM50A, TMEM51, TMEM59, TMF1, TMOD3, TMSB10, TMSB4X, TNFAIP8, TNFRSF1A, TNFRSF1B, TNFSF13B, TNRC18, TNRC6B, TNS3, TOB1, TOMM20, TOMM7, TOP1, TOR1AIP2, TPI1, TPM3, TPM4, TPP1, TPT1, TRA2B, TRAF3, TRAM1, TRAPPC5, TREM1, TRIB1, TRIP12, TRIR, TRMT112, TRPM7, TRPS1, TSC22D2, TSC22D3, TSPYL2, TTC17, TTC19, TTC3, TTC39C, TUBA1A, TUBA1B, TUBB, TUBB4B, TUT4, TUT7, TXN, TXNIP, TYMP, TYROBP, U2SURP, UBA52, UBAC2, UBB, UBC, UBE2A, UBE2B, UBE2D2, UBE2D3, UBE2E1, UBE2E2, UBE2I, UBE2K, UBE2L3, UBE2N, UBE2R2, UBE2V1, UBE2W, UBE3C, UBL5, UBQLN1, UBR2, UBR5, UBXN1, UBXN4, UFM1, UGP2, UMAD1, UPF2, UPP1, UQCR10, UQCR11, UQCRB, UQCRH, UQCRQ, USP15, USP25, USP3, USP32, USP33, USP34, USP47, USP9X, UTRN, UVRAG, UXT, VAMP8, VAPA, VASP, VCAN, VCP, VDAC1, VDAC2, VEGFA, VIM, VMP1, VOPP1, VPS13B, VPS13C, VPS28, VPS29, VPS35, VPS4B, VPS8, VRK2, WAC, WAPL, WAS, WASF2, WASHC4, WDFY1, WDR1, WDR82, WDR83OS, WIPF1, WNK1, WSB1, WWP2, XPO1, XRCC5, XRCC6, XRN1, XRN2, XYLT1, YBX1, YIPF4, YME1L1, YPEL3, YPEL5, YWHAB, YWHAE, YWHAG, YWHAH, YWHAZ, YY1, ZBTB20, ZC3H13, ZC3H15, ZC3HAV1, ZCCHC7, ZDHHC20, ZEB2, ZFAND2A, ZFAND3, ZFAND5, ZFC3H1, ZFP36, ZFP36L1, ZFP36L2, ZFYVE16, ZMIZ1, ZNF106, ZNF148, ZNF207, ZNF292, ZNF33A, ZNF385A, ZNF609, ZNF638, ZNF644, ZNF654, ZNF706, ZNF710, ZNF791, ZNHIT1, ZSWIM6, ZYX
